Paper: PMC12002664
Gene lists read by software from the paper's tables and supplementary files (Rummagene). Names were converted to human gene symbols, whatever the organism studied; row order is not kept.

Column: mmc2.xlsx-Table_S1-Gene_names
Genes (1910): AAR2, AASDH, AASDHPPT, AATF, ABCF1, ABCF2, ABR, ABT1, ACACA, ACACB, ACIN1, ACLY, ACOT2, ACOT7, ACTB, ACTMAP, ADAR, ADNP, ADNP2, AFF1, AFF3, AFF4, AGFG1, AGGF1, AGTPBP1, AHCTF1, AHCY, AHCYL1, AHDC1, AHR, AHSA1, AK6, AKAP17A, AKAP8, AKAP8L, ALKBH2, ALKBH5, ALPK1, ALX1, ALYREF, ANAPC1, ANAPC16, ANGEL2, ANKHD1, ANKRD11, ANKRD12, ANKRD17, ANLN, ANP32A, ANP32E, ANXA1, ANXA2, AP3B1, AP3D1, APBB1, API5, AQR, ARB2A, ARCN1, ARF1, ARFGAP1, ARHGAP11A, ARHGAP19, ARHGAP35, ARID1A, ARID1B, ARID2, ARID3B, ARID4A, ARID4B, ARID5B, ARK2N, ARL15, ARL6IP4, ARMCX3, ARNT, ARPIN-AP3S2, ASCC3, ASF1B, ASH1L, ASPM, ASPSCR1, ASRGL1, ASTE1, ASXL2, ATAD2, ATAD2B, ATAD5, ATF2, ATF7, ATF7IP, ATP5MF-PTCD1, ATRX, ATXN10, ATXN7, ATXN7L2, AUNIP, AURKA, AUTS2, BAHCC1, BAHD1, BAP1, BARD1, BAZ1A, BAZ1B, BAZ2A, BAZ2B, BBX, BCCIP, BCL11A, BCL11B, BCL9, BCLAF1, BCOR, BCORL1, BDP1, BEND3, BICRA, BLM, BMS1, BOD1L1, BOLA2, BOP1, BPTF, BRCA1, BRCA2, BRCC3, BRD1, BRD2, BRD3, BRD4, BRD7, BRD8, BRD9, BRF1, BRIP1, BRIX1, BRME1, BRPF1, BRWD1, BTAF1, BTF3, BUB1, BUB3, BUD13, BUD31, BYSL, C11orf58, C12orf43, C12orf57, C18orf21, C19orf47, C1orf174, C1orf35, C1orf52, C5orf24, C9orf78, CAAP1, CACTIN, CACUL1, CACYBP, CALD1, CAMSAP3, CAPNS1, CAPZA1, CAPZB, CASP8AP2, CAST, CASZ1, CBLL1, CBS, CBX1, CBX2, CBX3, CBX4, CBX5, CBX6, CBX8, CC2D1A, CCAR1, CCAR2, CCDC137, CCDC138, CCDC174, CCDC43, CCDC59, CCDC71, CCDC71L, CCDC8, CCDC82, CCDC86, CCDC97, CCNA2, CCNB1, CCNDBP1, CCNL2, CCNT1, CCT2, CCT3, CCT8, CCZ1, CD2BP2, CDC123, CDC20, CDC27, CDC37, CDC40, CDC5L, CDC7, CDC73, CDCA2, CDCA5, CDCA7, CDCA7L, CDCA8, CDK11B, CDK12, CDK13, CDK7, CDKN1B, CDKN2AIP, CDT1, CDV3, CDYL, CEBPB, CEBPZ, CECR2, CELF1, CELF2, CENPC, CENPH, CENPI, CENPT, CENPU, CENPV, CEP170, CFAP20, CFAP298, CFDP1, CFL1, CGGBP1, CHAF1A, CHAF1B, CHAMP1, CHD1, CHD1L, CHD2, CHD3, CHD4, CHD6, CHD7, CHD8, CHD9, CHEK1, CHERP, CHLSN, CHMP4B, CHMP5, CHORDC1, CHTF18, CHTOP, CIAPIN1, CIC, CIRSR, CIZ1, CKAP2, CKAP2L, CLASRP, CLINT1, CLSPN, CMAS, CMSS1, CMTR1, CNN2, CNN3, COG4, COIL, COMMD10, COMMD8, COPA, COPZ1, CORO1C, CORO7-PAM16, COX6B1, CPNE8, CPSF1, CPSF2, CPSF3, CPSF4, CPSF6, CPSF7, CRAMP1, CRCP, CREB5, CREBBP, CRNKL1, CRTC2, CRTC3, CSE1L, CSNK1A1, CSRP1, CSRP2, CSTF2, CSTF2T, CTBP1, CTCF, CTDSPL2, CTR9, CTTN, CUEDC2, CUL3, CUL4B, CUX1, CWC15, CWC22, CWC25, CWC27, CWF19L1, CWF19L2, CXXC1, CYB5R4, DACH1, DAXX, DAZAP1, DBNL, DBR1, DCAF1, DCAF13, DCAF5, DCLRE1A, DCUN1D5, DDB2, DDHD1, DDT, DDX1, DDX10, DDX11, DDX17, DDX18, DDX21, DDX23, DDX24, DDX27, DDX31, DDX39A, DDX39B, DDX3X, DDX41, DDX42, DDX46, DDX47, DDX5, DDX50, DDX52, DDX54, DDX55, DDX56, DEK, DENND6A, DEPDC7, DFFA, DGCR8, DHX15, DHX16, DHX36, DHX37, DHX38, DHX57, DHX8, DHX9, DIAPH3, DIDO1, DIMT1, DIS3, DKC1, DLGAP5, DLX1, DLX5, DLX6, DMAP1, DNAJC12, DNAJC17, DNAJC6, DNAJC8, DNAJC9, DNMT1, DNMT3A, DNTTIP2, DONSON, DOT1L, DPF1, DPF2, DPYSL2, DPYSL3, DR1, DROSHA, DSN1, DTL, DUS2, DUT, DVL2, DXO, DYNC1H1, E2F3, E2F6, E2F8, EBF3, EBNA1BP2, ECT2, EDC3, EDF1, EEF2, EFHD2, EFTUD2, EHMT1, EHMT2, EIF2A, EIF2S2, EIF2S3, EIF3C, EIF3D, EIF3G, EIF3J, EIF3M, EIF4A1, EIF4A3, EIF4B, EIF4G1, EIF4G2, EIF4H, EIF5A, ELAC2, ELAVL1, ELF2, ELL, ELOA, EMD, EME1, EMG1, EMSY, ENO1, ENSA, EP300, EP400, EPB41, EPB41L2, EPC1, EPC2, EPS15L1, ERCC3, ERCC4, ERCC5, ERCC6, ERH, ERICH1, ESCO1, ESCO2, ESF1, ESS2, ETAA1, ETV3, EWSR1, EXO1, EXOSC10, EXOSC9, EYA3, EZR, FAM111B, FAM133B, FAM169A, FAM193A, FAM204A, FAM32A, FAM50A, FAN1, FANCD2, FANCI, FANCM, FARSA, FASN, FBL, FBRS, FBRSL1, FEN1, FER, FHL1, FIGNL1, FIP1L1, FKBP3, FLNA, FLYWCH1, FLYWCH2, FNBP4, FOXA1, FOXB1, FOXC1, FOXF2, FOXK1, FOXK2, FOXM1, FOXP1, FOXP2, FOXP4, FRA10AC1, FRG1, FSAF1, FTO, FTSJ3, FUBP1, FUBP3, FUS, FXR1, FYTTD1, G3BP1, G6PD, GABPA, GAPDH, GATA3, GATA4, GATA6, GATAD1, GATAD2A, GATAD2B, GDI2, GFI1, GIGYF2, GLE1, GLO1, GLYR1, GMEB2, GMNN, GMPS, GNL2, GNL3, GNL3L, GOLGA2, GOLPH3, GOLPH3L, GON4L, GPALPP1, GPATCH1, GPATCH11, GPATCH2, GPATCH4, GPATCH8, GPKOW, GPS1, GSE1, GSPT1, GTF2B, GTF2E1, GTF2E2, GTF2F1, GTF2F2, GTF2I, GTF3A, GTF3C1, GTF3C2, GTF3C3, GTF3C4, GTF3C5, GTPBP4, GTSE1, GZF1, H1-10, H1-4, H2AC14, H2AZ2, H2BC15, H2BC26, H3-7, H4C1, HACD3, HASPIN, HAT1, HCFC1, HCFC2, HDAC1, HDAC2, HDGF, HDGFL2, HDGFL3, HDLBP, HEATR1, HELLS, HEXIM1, HIVEP1, HJURP, HLCS, HLTF, HMCES, HMGA1, HMGA2, HMGB1, HMGB2, HMGB3, HMGN5, HMGXB4, HNRNPA0, HNRNPA1, HNRNPA2B1, HNRNPA3, HNRNPAB, HNRNPC, HNRNPD, HNRNPDL, HNRNPF, HNRNPH1, HNRNPH3, HNRNPK, HNRNPL, HNRNPM, HNRNPR, HNRNPU, HNRNPUL1, HOXA10, HOXA13, HOXA5, HOXA9, HOXB6, HOXB9, HOXC4, HOXC8, HOXC9, HOXD11, HOXD13, HP1BP3, HROB, HSF1, HSP90AA1, HSP90AB1, HSPA1B, HSPA4, HSPA5, HSPA8, HSPD1, HSPH1, HTATSF1, IARS2, ICE1, ICE2, IFRD2, IGBP1, IK, ILF3, ILKAP, IMP3, INCENP, ING3, INO80, INO80B, INPP5B, INTS1, INTS10, INTS12, INTS13, INTS15, INTS3, INTS4, INTS6, INTS9, IP6K1, IPMK, IPO11, IPO7, IPO8, IPO9, IRF2BP1, IRF2BP2, IRS4, ISG20L2, ISY1, IWS1, JADE1, JADE3, JARID2, JMJD1C, JMY, JPT1, JRKL, JUN, JUNB, JUND, KANSL1, KANSL3, KAT6A, KAT6B, KAT7, KAT8, KATNA1, KBTBD6, KBTBD7, KDM1B, KDM2A, KDM2B, KDM3A, KDM3B, KDM4A, KDM4B, KDM5A, KDM5C, KDM6A, KHDC4, KHSRP, KIAA1143, KIAA1586, KIAA1958, KIF18A, KIF18B, KIF20A, KIF20B, KIF22, KIF23, KIF4A, KIFC1, KIN, KLC1, KMT2A, KMT2B, KMT2C, KMT2D, KMT2E, KMT5A, KMT5B, KNL1, KNOP1, KPNA3, KRI1, KRR1, KRT6B, L3MBTL2, L3MBTL3, LARP1, LARP7, LARS1, LAS1L, LBR, LCOR, LDB1, LDHA, LDHB, LEF1, LEMD3, LENG1, LENG8, LEO1, LIG1, LIG3, LIG4, LIN54, LIN9, LLPH, LMCD1, LMNA, LMNB1, LRIF1, LRRC41, LRRC42, LSG1, LSM14A, LSM14B, LSM4, LTV1, LUC7L, LUC7L2, LUC7L3, LYAR, LYPLA2, LZIC, MACROH2A1, MAGED2, MAGOHB, MAK16, MAML1, MAP1B, MAP3K20, MAP4, MAP7D2, MAP7D3, MAPRE1, MARCKS, MASTL, MATR3, MAX, MAZ, MBD1, MBD3, MBD4, MBNL1, MBTD1, MCCC1, MCM10, MCM3, MCM3AP, MCM4, MCM5, MCM6, MCM7, MCM9, MCPH1, MDC1, MECOM, MECP2, MED1, MED12, MED13, MED15, MED23, MED26, MED27, MED8, MEF2D, MEPCE, MFAP1, MGA, MGMT, MICAL3, MID1IP1, MIDEAS, MIER1, MINK1, MIS18A, MIS18BP1, MKI67, MKS1, MLH1, MLLT1, MLLT10, MLLT3, MLLT6, MMS19, MMS22L, MNAT1, MNT, MNX1, MOB1B, MOB3A, MORC2, MORC3, MORC4, MORF4L1, MPG, MPHOSPH10, MPHOSPH6, MPHOSPH8, MPP1, MRE11, MRNIP, MRPS31, MRTFA, MRTFB, MRTO4, MSH2, MSH3, MSH6, MSL1, MSRB3, MTA1, MTA2, MTBP, MTDH, MTF1, MTF2, MTREX, MUS81, MVB12A, MYBBP1A, MYBL2, MYEF2, MYH9, MYL12A, MYL6, MYO6, MYSM1, N4BP1, NAA10, NAA50, NAB1, NACA, NACC1, NAF1, NANP, NAP1L1, NAP1L4, NASP, NAT10, NBN, NCAPD3, NCAPG, NCAPG2, NCAPH2, NCBP3, NCOA1, NCOA2, NCOA3, NCOA5, NCOA6, NCOA7, NCOR1, NCOR2, NDRG1, NDRG3, NECAP2, NEDD8, NEIL3, NELFA, NELFE, NFAT5, NFATC2IP, NFIA, NFIB, NFIC, NFIL3, NFIX, NFRKB, NGDN, NHP2, NIFK, NIPBL, NKAP, NKRF, NKTR, NKX2-4, NME1-NME2, NOC2L, NOC3L, NOL10, NOL11, NOL6, NOL7, NOL8, NOL9, NOLC1, NOM1, NONO, NOP14, NOP16, NOP2, NOP53, NOP56, NOP58, NOPCHAP1, NOSIP, NPAT, NPLOC4, NPM1, NPM3, NR2C1, NR2C2, NR3C1, NR3C2, NRDE2, NSA2, NSD1, NSD2, NSD3, NSRP1, NSUN2, NUCKS1, NUCLEOLIN, NUDC, NUDT21, NUDT5, NUFIP1, NUFIP2, NUMA1, NUP107, NUP133, NUP153, NUP205, NUP214, NUP42, NUP50, NUP98, NUSAP1, NVL, NXF1, OBI1, OGA, OGFOD1, OIP5, ORC1, ORC2, ORC3, ORC4, ORC5, ORC6, OTUD5, PABIR1, PABPC1, PABPN1, PAF1, PAK2, PAK4, PALB2, PAPOLA, PAPOLG, PAPSS1, PARG, PARK7, PARN, PARP1, PAXBP1, PAXIP1, PBK, PBRM1, PBX2, PC, PCBP1, PCBP2, PCCA, PCF11, PCLAF, PCNP, PDAP1, PDCD11, PDCD4, PDCD5, PDLIM1, PDLIM3, PDLIM5, PDS5A, PDS5B, PEG10, PELP1, PES1, PFN1, PGAM1, PHAX, PHC1, PHC2, PHC3, PHF10, PHF14, PHF2, PHF20L1, PHF21A, PHF23, PHF3, PHF5A, PHF6, PHF8, PHGDH, PHIP, PHRF1, PIAS1, PIAS2, PIAS4, PIN4, PINX1, PITX1, PITX2, PKM, PKN1, PKN2, PKN3, PLK1, PLRG1, PML, PMS1, PMS2, PNISR, PNN, POGK, POGZ, POLA1, POLA2, POLD1, POLD3, POLDIP3, POLE, POLI, POLK, POLL, POLR1E, POLR1F, POLR1G, POLR2A, POLR3D, POLR3E, POLR3F, POM121, POM121C, POMP, POP1, POP4, POU2F1, PPAN-P2RY11, PPHLN1, PPIA, PPIG, PPIL2, PPIL4, PPM1D, PPM1G, PPME1, PPP1CA, PPP1CC, PPP1R10, PPP1R12A, PPP1R2, PPP2R5D, PPP4R3A, PPP4R3B, PPP6R3, PPWD1, PQBP1, PRC1, PRCC, PRDM15, PRDM16, PRDM2, PRDX1, PRDX2, PRDX3, PRDX6, PRIM1, PRIM2, PRKDC, PRKRIP1, PRMT2IP, PRP4K, PRPF18, PRPF3, PRPF31, PRPF4, PRPF40A, PRPF6, PRPF8, PRR12, PRR14, PRR14L, PRRC1, PRRC2A, PRRC2B, PRRC2C, PRRX1, PSAT1, PSIP1, PSMA4, PSMB4, PSMC3, PSMC5, PSMD1, PSME1, PSME3, PSME3IP1, PSMG1, PSPC1, PTAR1, PTBP1, PTBP3, PTGES3, PTPN11, PTTG1, PUF60, PUM3, PUS1, PUS7, PUS7L, PWP2, PYROXD1, QKI, QRICH1, QSER1, RAB1A, RACGAP1, RACK1, RAD18, RAD51AP1, RAD51C, RAD54B, RAD54L, RAD54L2, RADX, RAI1, RALY, RAN, RANBP2, RANBP3, RANGAP1, RAVER1, RAVER2, RB1, RBAK, RBBP4, RBBP5, RBBP6, RBBP7, RBM10, RBM11, RBM12, RBM12B, RBM14, RBM15, RBM17, RBM19, RBM20, RBM22, RBM23, RBM25, RBM26, RBM27, RBM28, RBM33, RBM34, RBM39, RBM4, RBM41, RBM42, RBM5, RBM6, RBM7, RBMX, RBMX2, RBX1, RCC1, RCC2, RCL1, RCOR1, RECQL, RECQL4, RECQL5, RERE, RESF1, REV1, REV3L, REXO1, REXO4, RFC1, RFC4, RFX1, RFX5, RFX7, RFXAP, RHEB, RIF1, RING1, RIOK1, RLF, RMI1, RMP64, RNASEH2A, RNASEH2B, RNF113A, RNF121, RNF168, RNF169, RNF2, RNF20, RNF25, RNF40, RNMT, RNPS1, RP9, RPA1, RPAP3, RPF2, RPL11, RPL12, RPL13, RPL13A, RPL14, RPL15, RPL18, RPL18A, RPL19, RPL21, RPL22, RPL23, RPL24, RPL27A, RPL3, RPL30, RPL32, RPL36, RPL4, RPL5, RPL6, RPL7, RPL7A, RPL8, RPL9, RPP30, RPP38, RPRD2, RPS11, RPS13, RPS14, RPS15A, RPS17, RPS19, RPS2, RPS20, RPS25, RPS26, RPS27A, RPS3, RPS3A, RPS4X, RPS5, RPS6, RPS6KA5, RPS8, RPS9, RRAGB, RREB1, RRP1, RRP12, RRP15, RRP1B, RRP36, RRP7A, RRP8, RRS1, RSBN1, RSBN1L, RSF1, RSL1D1, RSL24D1, RSRC2, RTF1, RTF2, RTRAF, RUVBL2, RXRA, RYBP, S100PBP, SAFB, SAFB2, SALL1, SALL2, SAMHD1, SAP130, SAP30BP, SARNP, SART1, SART3, SATB1, SATB2, SBNO1, SCAF1, SCAF11, SCAF4, SCAF8, SCFD2, SCMH1, SCML2, SCNM1, SCYL1, SDAD1, SDE2, SEC13, SEC22B, SENP1, SENP3, SENP5, SENP6, SENP7, SEPHS1, SEPTIN9, SERBP1, SESTD1, SET, SETD1A, SETD1B, SETD2, SETD5, SETDB1, SETX, SF1, SF3A1, SF3A2, SF3A3, SF3B1, SF3B2, SF3B3, SF3B5, SF3B6, SFPQ, SFSWAP, SGO1, SGO2, SHCBP1, SHTN1, SIM1, SIN3A, SIN3B, SINHCAF, SIRT7, SIX4, SKA3, SKI, SKOR1, SKP1, SKP2, SLBP, SLC16A1, SLC1A5, SLC25A5, SLC25A6, SLC29A1, SLC4A1AP, SLC7A6OS, SLF1, SLF2, SLFN11, SLK, SLTM, SLU7, SLX4, SLX9, SMARCA1, SMARCA4, SMARCA5, SMARCAD1, SMARCAL1, SMARCB1, SMARCC1, SMARCC2, SMARCD3, SMARCE1, SMC2, SMC6, SMCHD1, SMG9, SMN1, SMNDC1, SNAP29, SNAPC4, SNCA, SNF8, SNRNP200, SNRNP40, SNRNP48, SNRPA1, SNRPC, SNRPD2, SNRPD3, SNRPN, SNW1, SNX12, SNX3, SON, SOX13, SOX5, SOX9, SP2, SP9, SPAG7, SPAG9, SPART, SPAST, SPATA2, SPATS2, SPATS2L, SPDL1, SPEN, SPINDOC, SPRTN, SPTY2D1, SRBD1, SRCAP, SRFBP1, SRP14, SRP54, SRP68, SRP9, SRPRA, SRRM1, SRRM2, SRRT, SRSF11, SRSF3, SSB, SSRP1, STAG2, STAMBPL1, STAT1, STAT3, STAU1, STAU2, STEEP1, STIM1, STMN1, STRAP, STRBP, STRIP1, SUB1, SUDS3, SUGP1, SUGP2, SULT1A1, SUMO1, SUN1, SUPT16H, SUPT20H, SUPT3H, SUPT5H, SUPT6H, SURF6, SUV39H1, SUZ12, SYAP1, SYF2, SYMPK, SYNCRIP, SYNRG, TADA3, TAF1, TAF15, TAF2, TAF3, TAF4, TAF6, TAF7, TAF9B, TAGLN2, TARDBP, TARS1, TASOR, TASOR2, TBCB, TBL3, TBX1, TBX3, TCEA1, TCEAL3, TCEAL4, TCERG1, TCF12, TCF20, TCF3, TCF7L2, TCOF1, TDP2, TDRD7, TDRP, TEAD1, TECR, TENT4B, TERF2, TES, TET1, TEX10, TFAP2A, TFAP4, TFDP1, TFIP11, TGS1, THAP4, THOC2, THRAP3, THUMPD1, THUMPD2, TICRR, TIMELESS, TIPIN, TIPRL, TK1, TKT, TLE1, TLE3, TLK2, TLN1, TMA16, TMEM263, TMOD3, TMPO, TNK1, TNRC18, TNRC6A, TNRC6B, TOE1, TOMM22, TOP1, TOP2A, TOP2B, TOPBP1, TOR1AIP1, TOX4, TP53BP1, TPR, TPX2, TRIM24, TRIM25, TRIM28, TRIM33, TRIP12, TRIR, TRMT1, TRMT1L, TRMT6, TRPS1, TRUB1, TSHZ1, TSHZ2, TSHZ3, TSLIG2, TSLIG3B, TSNAX, TSPYL1, TSPYL2, TSR1, TSTD2, TTC14, TTF1, TTF2, TTK, TTN, TUBA1B, TUBB, TUBB4B, TWF1, TWF2, TXN, TXNL1, TYMS, U2AF2, U2SURP, UBA1, UBA2, UBAP2, UBAP2L, UBE2E1, UBE2M, UBE2O, UBE2Q1, UBE2T, UBL4A, UBN1, UBN2, UBR5, UBTF, UBXN7, UCHL1, UHRF1, UIMC1, UNG, UPF1, UPF3B, UQCRH, URB1, URB2, USP1, USP10, USP14, USP15, USP22, USP28, USP3, USP34, USP36, USP42, USP48, USP5, USP7, UTP11, UTP14A, UTP15, UTP18, UTP20, UTP25, UTP3, UVSSA, VARS1, VBP1, VCP, VDAC2, VDAC3, VEZF1, VGLL4, VIM, VIRMA, VPS37A, VPS72, VRK1, VRK3, WAC, WAPL, WASL, WBP11, WDFY1, WDHD1, WDR18, WDR25, WDR3, WDR33, WDR36, WDR43, WDR46, WDR5, WDR55, WDR70, WDR75, WDR76, WEE1, WIPI2, WIZ, WRN, WRNIP1, WWTR1, XAB2, XIAP, XPA, XPC, XPO5, XRCC1, XRCC5, XRCC6, XRN1, XRN2, YAP1, YBX1, YEATS2, YJU2, YLPM1, YTHDC1, YTHDC2, YTHDF2, YY1, YY1AP1, ZBED4, ZBED5, ZBTB10, ZBTB11, ZBTB12, ZBTB14, ZBTB18, ZBTB21, ZBTB33, ZBTB34, ZBTB4, ZBTB40, ZBTB46, ZBTB48, ZBTB7A, ZBTB9, ZC3H11A, ZC3H13, ZC3H14, ZC3H15, ZC3H18, ZC3H3, ZC3H4, ZC3H8, ZC3HC1, ZCCHC17, ZCCHC3, ZCCHC7, ZCCHC8, ZCCHC9, ZCRB1, ZDBF2, ZEB1, ZEB2, ZFC3H1, ZFHX3, ZFHX4, ZFP1, ZFP14, ZFP30, ZFP64, ZFP82, ZFPM2, ZFR, ZFX, ZFYVE16, ZGPAT, ZGRF1, ZHX2, ZHX3, ZKSCAN1, ZKSCAN2, ZKSCAN3, ZKSCAN4, ZMAT2, ZMIZ2, ZMYM1, ZMYM2, ZMYM3, ZMYM4, ZMYND8, ZNF100, ZNF106, ZNF107, ZNF112, ZNF121, ZNF136, ZNF143, ZNF146, ZNF148, ZNF174, ZNF180, ZNF184, ZNF189, ZNF195, ZNF205, ZNF207, ZNF217, ZNF221, ZNF224, ZNF226, ZNF227, ZNF23, ZNF234, ZNF24, ZNF254, ZNF267, ZNF268, ZNF280B, ZNF280C, ZNF280D, ZNF281, ZNF286A, ZNF292, ZNF316, ZNF317, ZNF318, ZNF324, ZNF326, ZNF337, ZNF33A, ZNF346, ZNF35, ZNF354B, ZNF354C, ZNF362, ZNF384, ZNF407, ZNF420, ZNF428, ZNF430, ZNF440, ZNF445, ZNF45, ZNF451, ZNF460, ZNF462, ZNF483, ZNF503, ZNF507, ZNF512, ZNF512B, ZNF516, ZNF518A, ZNF518B, ZNF525, ZNF529, ZNF536, ZNF543, ZNF561, ZNF567, ZNF568, ZNF569, ZNF574, ZNF579, ZNF587, ZNF592, ZNF607, ZNF608, ZNF609, ZNF614, ZNF615, ZNF618, ZNF622, ZNF627, ZNF629, ZNF638, ZNF644, ZNF646, ZNF649, ZNF655, ZNF664, ZNF687, ZNF703, ZNF711, ZNF721, ZNF724, ZNF74, ZNF740, ZNF746, ZNF749, ZNF770, ZNF773, ZNF776, ZNF777, ZNF780A, ZNF780B, ZNF791, ZNF8, ZNF800, ZNF805, ZNF829, ZNF830, ZNF845, ZNF850, ZNF875, ZNF91, ZNF92, ZNF93, ZNHIT6, ZRANB2, ZRANB3, ZSCAN18, ZSCAN25, ZSCAN26, ZSCAN29, ZWINT, ZZZ3
